Gene lists read by software from the paper's tables and supplementary files (Rummagene). Names were converted to human gene symbols, whatever the organism studied; row order is not kept.

Genes (5): F5, F7, F2, F3, ATP5PF
Column: v1.xml-Table_2-Formulation

Paper: PMC13524492
